Paper: PMC8555349 (part 3 of 6)
Gene lists read by software from the paper's tables and supplementary files (Rummagene). Names were converted to human gene symbols, whatever the organism studied; row order is not kept.

Column: 12935_2021_2279_MOESM4_ESM.xlsx-Table_S15-Unnamed_9
Genes (42): PLK1 BUB1 AURKA MAPK7 AURKB PTK7 PKN3 MAP3K6 PBK PRKX STK38 NUAK2 EGFR TRIB2 TTK BUB1B TWF1 MAPKAPK3 CHEK2 WEE1 CDK15 HASPIN IRAK3 STK17B PLK4 NEK6 RAD18 NME2 LATS2 PKMYT1 STK17A MAPKAPK2 ALPK1 MELK PRKD3 CHEK1 RAB32 CDK4 PAPSS2 TRIM24 BAZ1A NEK2

Column: 12935_2021_2279_MOESM4_ESM.xlsx-Table_S15-Unnamed_10
Genes (42): HASPIN STK38 EGFR CHEK2 IRAK3 STK17A TWF1 ALPK1 PBK LATS2 WEE1 BUB1B PRKD3 CDK4 CDK15 PLK1 TTK AURKA RAD18 BUB1 PKMYT1 NUAK2 PAPSS2 NEK2 TRIB2 AURKB MELK PKN3 PRKX MAP3K6 NME1-NME2 MAPKAPK3 RAB32 PLK4 STK17B NEK6 MAPKAPK2 TRIM24 BAZ1A CHEK1 PTK7 MAPK7

Column: 12935_2021_2279_MOESM4_ESM.xlsx-Table_S15-Unnamed_18
Genes (45): PGK1 IRAK3 TWF1 MAP3K14 PRKD3 NEK6 MLKL BUB1B ROR2 KDM5B AURKA NUAK2 BUB1 LATS2 MAPKAPK3 PLK4 RAD18 PLK1 CHEK2 AURKB NEK2 CHEK1 MAPK7 STK17B EGFR PIM1 BAZ1A ALPK1 PAPSS2 CDK15 STK17A PKMYT1 STK38 MAP3K6 PTK7 PBK TTK RAB32 MAPKAPK2 TRIB2 TRIM24 CDK4 MELK WEE1 HASPIN

Column: 12935_2021_2279_MOESM4_ESM.xlsx-Table_S16-Unnamed_2
Genes (219): NAV1 RAVER1 PCGF2 NDUFA5 SLC4A1AP SNX9 ELOA MRPL46 ISG15 NOPCHAP1 IQCE MTX1 FAT1 CHD1 GCNT7 CHEK1 IKBKG PCSK6 SPATS2L FRMD5 ZNF628 ODAD4 PHF19 PSKH1 AMBRA1 MRPS30 ZNF638 TTLL9 KIAA0586 ZFP36L2 HAPSTR1 NOL4L UBE2C BCAM PRDM1 ZNF57 SPAG9 MKI67 KBTBD4 RBM15 R3HCC1L PHF7 TMCO4 HIKESHI ZNF404 GPATCH11 PARP3 PEG10 GPALPP1 UGP2 GPSM1 PRDM11 BCAS3 LENG9 ZNF221 FPGT SLC9D1 APOB VDAC2 SH3GLB1 RPGRIP1L PLEKHA2 KLF13 SRCAP BIRC2 SMAP2 FBXW5 EIF4G1 BLOC1S1 ZNF714 ZNF852 TMPRSS13 HEATR6 EIF5B PTPDC1 MLLT6 ZNF568 LENG8 ZNF691 RRBP1 SPTBN1 RBIS SEPTIN8 MAP4K5 DCAF13 ADRM1 PTGS1 ZNF343 LRRC7 MCPH1 MICA HDLBP TBX3 TRO SYN2 SCFD2 PSMC6 OPLAH BICRA CNDP2 NDUFS7 CDKL5 FNDC3A TRIM39-RPP21 RCAN2 HMGN3 ALMS1 SBDS ZNF254 KIAA0825 SNX6 GUCD1 CHTOP SERPINB6 UCHL3 HENMT1 PRKAA2 ZNF33B RBM26 DENND1A CTNNBL1 USP36 ATP13A3 GSN TSEN34 EXOC7 SACK1D ANXA10 MECP2 SPG7 DGKD MYO6 RBM10 NOSIP SPTA1 COL14A1 ROBO1 STXBP2 UBALD1 JMJD4 CRYAB KYAT3 SYNM ZNF180 PSD3 GET3 CREB3 FGF2 PER3 ZNF787 NEB PHF20L1 SRRD DNAAF11 RTF2 SNX12 CSAG1 HYOU1 MYD88 CLN5 ZNF626 ZNF229 WTAP SMARCA1 IQSEC1 CCN1 MRPS21 RGL3 SELENOO LRRC41 NEK10 MTHFD1L PSMD1 MYPN CSNK1G2 RBP1 NCOR1 TENM3 EPPK1 NUMA1 PVR NOL6 TMEM132D GMPPA UBR1 TFPT RPS9 KHSRP B3GAT2 CDC42BPA ZNF302 APBB1 ERCC5 POLQ NOLC1 ADD3 RSBN1L CAPN5 ZSWIM9 MARK3 BCORL1 STIL STOML2 MYEF2 INA HNRNPDL DPH5 COPS7B ITSN2 BCL9L ZNF761 KYNU DOCK9 NHS TCF3 PSMA2 RSBN1 RNASEH2B TULP3

Column: 12935_2021_2279_MOESM4_ESM.xlsx-Table_S16-Unnamed_6
Genes (779): RPS14 TWSG1 RTKN2 MAP7D3 PKN3 EIF4A3 CCNA2 SULF2 LRRCC1 PRC1 MAGEA6 GPN1 METTL1 ITGB3BP RPL27A ZNF581 NKX3-2 GIPC3 YAP1 DHFR LYAR DDX39A RPL26L1 CDK6 CDKN1A IRX3 PLOD3 ORM1 FIBIN SLFN12 SP110 RCC1 ID3 SH2D4A ZNF311 KIF11 VIM DCAF12 VAT1 PDGFC TRIM21 RAB32 MTBP MCM7 DPH6 ETS1 SSR4 EIF3E ZNF561 NDC80 ZNF300 TGFBI TRIM14 SGO1 SNAPC1 RPS19 AR CGAS RPS6 MTFR2 ATAD5 MXD3 SPA17 LATS2 HOXC11 PHF5A SALL4 PDIA6 GFI1 SIM1 GINS3 RPS2 MOCOS SKA1 UBL5 ERH ATP5MGL NEK6 HERC5 DSN1 DIRAS3 LAMTOR5 ZNF600 UNG SERPINH1 HOXB7 ETV6 ZBTB42 CASP8 BCAT1 SHC1 ITGA3 NUP37 MYC CCT6A EZH2 SPR KIF2C BST2 TRIB2 PSME1 KIF18A CEBPB E2F2 LMCD1 ZNF813 ZC3H12A NUP107 IGFBP5 CETN2 SHMT1 FKBP14 DEPDC1B TRIM5 SINHCAF USP39 KLHL13 ERI1 TGFB2 FOXM1 DCPS RPL10A FAM111A ELK3 CASP6 ITPRIP ANTXR1 IFIH1 TIMELESS CTSB VASP YBX1 TRIM22 MYBL2 CKAP2L PPP1R35 HEYL ENO3 AEN MSI1 CFAP54 RIT1 MAGEC1 RBMX MAP3K20 EFHC1 FANCA PDLIM3 MAML2 UBE2S EDEM2 REST RAI14 SERPINB8 GART GLI2 DNMT3B MBD6 RPL24 PXDN PDLIM4 HOXB13 ATF5 ANO6 KIFC1 ARHGAP11A LOX ZNF558 GAB3 MAPRE1 HOXA13 DYNC2I2 SF3B6 ASF1B KIF18B UPP1 PHLDA2 CDC25A HOXC5 ZNF552 ITGAL ZNF124 RCN1 TUBB6 TP73 RELL1 P4HA3 RCN3 BCL3 GINS4 TONSL BLM RPS16 DIAPH3 TOR4A USP18 TYMS TIMP1 CASP3 TCEAL9 HOXA9 RPL5 FBN2 RPL23 PCOLCE LAMB2 CDCA2 IRF1 SP140L DLGAP5 L3HYPDH ELF4 CCDC125 ZNF217 EME1 RECQL4 C8orf48 RFWD3 RPL9 PPIA ORC6 RPL18A PCNA CLIC2 CAPG MYL9 C1RL RREB1 LAMC3 EIF3I ZNF93 ATAD2 GBP4 RB1 RPS13 OSMR ADAMTS5 TCF3 DHRS13 DHX40 MALSU1 GPC6 FABP5 NNMT CALR RAD54L STK17B UHRF1 RBM43 IGFBP7 AURKB NR2C2AP RACGAP1 TACC3 MAGED4 ZNF616 STXBP4 BRAT1 KIF4A UBE2T EFEMP1 MATN2 RP2 RECQL TRIM38 HAUS1 ZNF724 PTBP1 RPN2 OSR2 BNC2 KIF24 RPS18 ZNF114 NUAK2 CENPW ADH5 CDT1 FKBP5 EDA2R TRAIP GINS2 LIPG COL22A1 CLIC4 NMI GLDC MBOAT1 GTSE1 PAICS ZNF625 HAUS4 KCTD14 PABPC4L SGO2 HELLS UXT PSMC3IP SACK1A WDR5B TUBA1A TPX2 SYTL4 POLR2G RUNX3 CDCA4 VWF RPL10L ZNF850 SDF2L1 CLSPN HDAC1 ZCCHC9 PRIM2 RAD51 ARPC1B SNRPE ZNF560 BUB1 DBF4 RPL28 WNT5A HSPB1 ZNF677 B2M S100A10 PPIB EEF1B2 MCM4 MDFIC CPSF4 KIF20B PLA2G4A RPL21 FBXO5 RPS5 HLX MAPKAPK2 TANC1 ANXA1 RPS27 RPL12 PAPSS2 SNAPIN XRN2 TRIM47 PHB2 C18orf54 PPP4C ZBTB20 BIRC5 H4C1 SHCBP1 ESCO2 KYNU PRDX1 EHD2 COL6A2 PLEKHF2 CDK2AP1 CDCA8 UNC13D EEF1G AHCY SHLD1 IDH1 CDK4 RPS11 PTTG1 TWF1 SOX4 SPATA13 STK17A POC1A BARD1 FST ITGB1 FANCI RPS12 PKMYT1 GDF15 TAF12 GNB4 ZNF432 DDIAS GEN1 LAP3 BTN3A3 RACK1 RFC3 TRPT1 B4GALT1 CALU PARP4 HOXC13 SH3BP2 ECT2 DAB2 CARD16 MELK RPS21 RAD54B CKS2 NAMPT GBP2 CNN3 RPS20 ZNF599 GSTP1 E2F7 KIF14 HLA-E NEIL3 HTRA3 CSTA TGFB1 BARX1 PBK ZNF548 HMOX1 PFDN5 TRIM24 DDIT4 BAZ1A TPRKB H2AX MRC2 TICRR FANCD2 NCF2 RPS25 BRCA1 TAX1BP3 CBFB CBX2 UBE2L6 TAGLN2 CEP135 HJURP LAMC1 RPS3A SOX13 SIX1 RASEF CREB3L4 RPLP0 PPIH RCC2 ZNF480 COMMD2 BUD31 PHPT1 MCM2 HROB SNAI2 HIF1A RPL7 P3H1 CASP2 PPP1R13L MCM10 MEX3A TCEA1 DMRT1 CAVIN1 TASL CKAP2 S100A6 RPL35A TFDP1 C1GALT1C1L PRAME C2orf68 ERGIC3 C3orf38 NUBP1 PIF1 IFT52 TTC38 SNRPD2 SNRNP40 CENPQ CHEK2 ZNHIT1 RNF180 HMGN2 LMNB1 HMG20B PRICKLE3 ZNF367 IGF2BP1 ZNF502 AJUBA VPS25 MAPK7 PNP CIMAP3 SAGE1 PTK7 PILRB SNX7 MNX1 ASPM GTF2H2 DCLRE1B MACC1 ETV1 LRRC42 MSX1 MEX3C HOXC9 SAMD9 HMMR LRR1 FOXL2 CASZ1 FAM111B LIN9 LY75 DTX3L CCDC150 DOK1 EGFR MTMR11 RMI1 NID1 TCEA3 ALPK1 ALKBH2 SPATA17 RPA3 RPL13 ADAM12 LDHA YY2 KPNA2 TOP2A MYOF SKA2 CTHRC1 ALOX5 CRYGS PRKD3 PLAUR FKBP10 SPC25 TCF12 GLIS3 ZWINT CCDC80 MCM6 MCM5 S100A4 WWTR1 ZNF528 SRBD1 SPMIP4 RBM7 NOTCH3 ITGBL1 PDLIM7 RPS4X GINS1 FKBP9 RPS15A FBL OS9 ZNF627 ETV4 KRT16 IRAK3 TMSB4X P4HA1 EXO1 INTS12 BRCA2 ENTR1 CDCA7 ITGB5 CASP4 SH3PXD2B CTSL ANXA5 ZNF69 BANF1 RPL35 TES MCM8 PRIM1 GNB2 MORC4 MTHFD2 TP53INP1 PLIN3 EDNRA RPL23A HOXA10 LY96 ODC1 BMP1 RPS7 HOXB9 MAGEA12 COLGALT1 CDC45 MIS18A HSPA6 ESPL1 RUVBL1 CC2D2A TTK PLK1 TRIP13 PLOD1 NTN1 KNTC1 PARP12 CDCA7L SMARCC1 PRDX4 RPLP1 LOXL4 RBL1 WTAP CKS1B CDC25C MCM3 NES SAMSN1 KIF20A XIRP2 RNASEH2A DSCC1 RUNX1 GGH TRAF3IP2 APRT H2BC9 SPC24 RFC2 RPS3 FTL LAMA5 DEPDC1 PARP14 SERPINB1 RFXANK DNAAF5 FOXS1 PLAT BRIP1 HEY1 TRIM4 GBP3 HOXA7 ZNF442 LGALS3BP PFN1 LOXL2 RPS15 FANCE CPNE3 POLE SAP30 ADAMTS6 OIP5 PITX2 CCN2 CTPS2 PRMT2IP NUDT1 CENPI TRIP6 MAPKAPK3 PYGL CLIC1 PLK4 P3H2 ILF2 ID1 WEE1 PITX1 ACTL6A NIFK BTG3 S100A2 MATN3 TBX1 TCF7L1 CHEK1 NIBAN2 S100A11 STEAP1 HASPIN MAD2L1 ORC1 SP100 CDC6 PALLD PPIAL4C ADAMTS9 TGDS LGALS1 IKBIP ZNF28 PARP9 TIFA TXNIP STC2 GUSB IGF2BP3 WDHD1 TMPO POLE2 NECTIN2 KRCC1 EMILIN2 RP9 RPL27 TP53 SHMT2 RAD18 NONO NKX2-5 RHBDF1 NCAPG2 TEAD1 ZNF443 HAUS8 RAD51AP1 RRM2 DPYD IFI16 KRT80 IQGAP1 SH2D2A NEK2 FN1 KIF23 HEBP2 ZMYM1 CDK15 HAT1 RPLP2 DNAI3 SKA3 SPARC GRN RFC4 POGLUT2 IFT56 TNFAIP2 NPM1 PRR11 NEDD4 IL18 PLEKHS1 CBX3 STK38 C8orf88 LPL HOXC10 RPL10 TFPI GALNT10 RPL7A BUB1B RPL8 WDR76 KNL1 PLEK2 ALDH3B1 ZNF530 AURKA SAMHD1 CDC20 KATNA1 MAP3K6 CFH

Column: 12935_2021_2279_MOESM4_ESM.xlsx-Table_S16-Unnamed_10
Genes (884): S100A2 KIF4A ZNF367 YY2 ADAMTS6 RUVBL1 C8orf88 POLR2G CAPN2 DOK1 TMED9 DIRAS3 CCND1 MAGEA12 SP140L ADAMTS5 ALOX5 SIX1 RPL35A HEYL SHMT1 PXDN LOXL4 ORM1 TGFBI ATF5 KIF18B CASZ1 MDFIC KIF14 CARD16 CCN2 RB1 HAUS4 MEX3A SCPEP1 GEN1 POLE FOXS1 AURKB SLC25A24 GAB3 SINHCAF BNC2 TCF3 HMOX1 KATNA1 CLIC4 MAPK7 WDR76 CTSL LGALS3BP IFT56 C8orf48 HASPIN CDCA4 SNRPD2 EME1 MELK KIF24 SNAPIN MEX3C TRIP13 PITX1 SPG21 TCEA3 SMC5 NFATC4 ZNF799 PILRB CALU TYMS CRYGS ITGB3BP ELF3 KCTD14 STK38 AR OTX1 ERGIC3 RACK1 PRDX1 HROB KLHL13 RPS2 SAP30 CHAF1A RPS5 RAD18 UNC13D DYNC2I2 CASP3 CAPG HSPA6 ZNF442 ACTN1 H4C1 ZNF816 RREB1 RNASEH2A CDT1 PDLIM3 EDNRA ZCCHC9 CDK15 NUP107 SHMT2 PFN1 IER5L GALNT10 ZNF627 NMD3 TMED5 MAD2L1 CDKN1A MCM7 TIMELESS DDIAS FRMD6 CGAS TMSB4X IFI16 LOXL2 ZNF426 TTK WWTR1 BAZ1A CFH MYL9 FBXO32 TOR4A BCAT1 LTBP3 BACH1 ZNF813 SACK1A GRN HAT1 CDCA7 GINS3 FADD HOXA7 GATA6 RPL18A CIMAP3 COPB1 OIP5 ADAM12 BTN3A3 GINS1 SERPINB8 POC1A KIF11 RBL1 MAPKAPK2 FANCE PPIB ROR2 RPS14 RPL27A VAT1 SHCBP1 RPL23A TAF12 STK17A SGO1 PRMT2IP TCEA1 IRF5 SNAPC1 CALR PRDX4 SH3BP2 ITGAV DLGAP5 PRIM2 ZNF502 RUNX1 CHEK1 TOP2A POLD3 RPS13 ANKRD1 ATP5MGL PDLIM4 PABPC4L SSR4 DARS1 ARHGAP11A HOXC11 S100A4 STEAP1 ZFP36L1 MBOAT1 YAP1 RPL27 ZNF701 DDIT4 MAP7D3 NKX3-1 SULF2 IRX3 PHLDA2 EGF ZNF844 EEF1G BMP2 CBS CDC25C HMGN2 DDX39A NEK6 FN1 RBM7 GBP4 BCL6 ZNF558 LRRC42 ZNF528 PARP12 SERPINH1 DEPDC1 ANTXR1 SPARC RASEF EXO1 CRTAP IL18 FST CFAP54 LMAN1 RPS25 KIF2C DPH6 CHEK2 CDCA7L BLM BIRC5 TMOD3 MNX1 KRT80 CDC20 SOX4 LATS2 STC2 CDCA8 SPMIP4 ZNF552 DMRT1 RECQL ASF1B KIF18A NAMPT TRAIP PPIAL4C GSTP1 RACGAP1 TIFA UBE2S TNFSF4 ERH DCAF12 EEF1B2 ZNF20 SOCS3 TGFB1 MYC MCM5 PML UBE2T UHRF1 KYNU RPL7 SNAI2 TXNIP ARPC1B ZNF93 PLA2G4A COLGALT1 RIT1 TRIM5 TMPO CD2AP FKBP5 MELTF GATAD2A TGDS DNAI3 PRR11 GMIP RCN3 RFC2 LRRCC1 RAP2B ZNF586 CBX3 PLOD3 CCNG1 ASPM WDHD1 MSI1 MATN2 CDK2AP1 PCOLCE RPN2 MAPRE1 RPS4X CCNA2 KNL1 DAB2 MALSU1 PKMYT1 PARP9 LAMTOR5 BZW1 ADAMTS9 NIBAN2 CKAP2L PRKD3 KCTD9 MORC4 REST TAGLN2 KRT18 PAICS GFI1 YBX1 TFDP1 TRIM38 RPL12 OSBPL3 BMP1 CASP8 SPC25 LIN9 GFPT2 XIRP2 DCPS DCLRE1B SAMHD1 KPNA2 GBP2 P3H1 MTMR11 ZNF850 HLA-E CLIC1 GPC6 ANO6 MYBL2 ZNF480 AEN ESCO2 ATAD5 RRM2 IFT52 BUB1 TP73 LAP3 ZC3H12A NKX3-2 HJURP NEDD4 TES LDHA PDE3A RPS21 ATAD2 RPS6 ATL3 NFKB2 CAPZA1 CLSPN RPL14 DNAJC1 ZSCAN9 SIM1 ALX4 TRIM22 HOXA13 TRIM24 XRN2 TTC38 NFIL3 PPP1R13L ZNF548 HMX3 PYGL ZNF581 RPL7A PCNA ZCCHC4 BTG3 CEBPB SPC24 ALPK1 WDR5B TANC1 CKS1B WTAP NECTIN2 ANXA5 HAUS8 ECT2 ZWINT LAMC1 FBN1 RPS12 IFIH1 ARPC5 CKAP2 RELL1 GANAB HOXB13 RPL24 L3HYPDH SP100 RPL10A TWF1 ANP32B VIM CDCA2 TMEM43 PPIA ITGB1 CLIC2 DEPDC1B AURKA ETV6 ZNF600 RUNX3 ZNF395 PTK7 ITGBL1 MARCO GCH1 PNP PRICKLE3 RPL23 RPLP1 HOXC13 CDK4 ZNF823 TCF12 ETV4 ZNF124 SMARCC1 C2orf68 ZNF300 PDIA6 DSN1 RPL9 RPL28 HERC5 VASP TP53 LSM12 ZNF69 RPA3 HOXA9 S100A11 EBF3 TRIB2 MTFR2 EIF4A3 ZNF443 LY75 DHX40 ZMYM1 GPN1 P4HA1 ITGA3 CTSB AJUBA CENPI MCM6 HMMR MAGEC1 USP18 TFPI EDEM2 HPS3 LAMB2 NID1 RPS18 FANCI CNN3 KLF6 TCF7L1 CTPS2 WNT10A RPS19 NFKBIZ ALDH3B1 ORC1 NR2C2AP SPATA13 TRIM4 FOXL2 RPN1 UGDH MCM2 TWSG1 ESPL1 CAVIN1 SF3B6 RSU1 CCDC125 MCM8 ZNF266 ZNF468 ID3 NES C3orf38 PLK4 SPICE1 MRC2 NUAK2 ERI1 SGO2 MAML2 RNF180 PSMB10 FABP5 RPL10 MAP3K20 MLKL HOXC9 ANXA1 FBXO5 PDLIM7 ZNF114 ZNF530 CEP135 E2F2 TPX2 APEX2 PDGFC SAGE1 HOXC10 LYAR HOXB9 RTKN2 DSCC1 MSX1 NDC80 IRAK3 UPP1 KIF23 CBFB PLEKHF2 CTHRC1 AHCY FBN2 MTHFD2 CENPW TICRR CREB3L4 PSMC3IP GNB4 PCSK5 IGFBP7 RCC2 HIF1A LAMA5 HELLS EFEMP1 ELF4 MAGEA6 RPS15A ZNF561 TEP1 PDIA3 KIFC1 ADAM17 IGF2BP1 S100A6 TRIM14 ERP44 NTN1 DNMT3B RPS16 RPS11 FANCA CBX2 PIF1 MYOF METTL1 ZNF345 SH3PXD2B ZNF92 DTX2 RMI1 TNFAIP2 ID1 RAB32 POLE2 GYS1 NONO RELB ZNF616 CREB3L2 WNT3A SNRNP40 BCL3 PSME1 HSPB1 AHR MACC1 COL22A1 PGK1 BRIP1 CDC6 RFWD3 ZNF217 NNMT ITPRIP BUB1B STK17B GINS4 PUM3 EXT2 HOXC5 HAUS1 IDH1 MOCOS CASP6 SDF2L1 EHD2 ETV1 RBM43 EZH2 ELK3 NOTCH2 AMMECR1 TXNDC5 SUV39H2 ZNF121 WNT5A ZNF599 RP9 OS9 ARL4C CLU RPS17 SHC1 CSTA RRM1 SLC10A4 ZNF28 RPL35 EIF3E SKA3 RPL10L PTBP1 B4GALT1 RAD51B NEIL3 NEK2 ATF1 GLIS3 SIX4 ADH5 DNMBP ZNHIT1 P4HA2 RPLP0 PITX2 HSPA5 EOMES DTX3L CCDC80 C1GALT1C1L CASP2 ZNF625 MAPKAPK3 GTSE1 KRT16 SALL4 CYSLTR1 RAB23 GGH SLFN5 SEC24A PRAME POLH FOXM1 APOL3 RPS7 E2F7 PLIN3 RBMX RAD54B DDB2 ITGAL CCDC34 SP110 PARP14 RCN1 S100A10 EDA2R CASP4 BUD31 LRR1 CCNB1IP1 NUDT1 TRIM47 MCM3 RPLP2 NCF2 TAX1BP3 STXBP4 DHFR PPP4C LPL CDC45 LGMN ZNF724 TIMP1 GDF15 PTTG1 MCTP2 BCL10 LIPG C18orf54 ZNF845 TUBB6 SERPINB1 DEK RPS20 FAM111B DPYD DIAPH3 HDAC1 PIM1 RCC1 GTF2H2 EGFR HTRA3 IRF1 P3H3 RPL26L1 GBP3 POGLUT2 PARP4 FIBIN SNRPE CDK6 RP2 VPS25 MAP3K6 OSMR CTNND1 NUBP1 BST2 ZNF432 RPS3 PLAUR FKBP10 NOTCH3 LMNB1 B2M SYTL4 KNTC1 PLEK2 ZBTB42 DUSP1 SKA2 HLX UXT TRIP6 NMI FKBP14 RPL21 RAD54L NCAPG2 TACC3 NEU1 RFXANK RFC4 RPS27 HBP1 IGFBP5 CENPQ H2BC9 CAVIN3 PRC1 IKZF3 ACTL6A SH2D2A NUP37 TASL WEE1 PLEKHS1 ZCCHC7 IKBIP HEBP2 PALLD HEY1 LY96 CLP1 PRIM1 NKX2-5 VDR BARD1 RAD51 SLFN12 SHLD2 ITGB5 GINS2 ASCC3 AKR1A1 RPS3A HMG20B C1RL FTL NPM1 KIF20A VWF MAP3K14 TAB2 COL6A2 GUSB P4HA3 RPS15 ETS1 UBE2L6 PBK ZNF410 TEAD1 EMILIN2 LGALS1 GALNT2 MXD3 ZNF311 FKBP9 KIF20B PAPSS2 GLI3 CDC25A HOXB7 RAI14 DNAAF5 ZBTB20 REXO2 DHRS13 SNX7 SAMD9 BRCA1 SRBD1 CKS2 OSR2 GLI2 BARX1 FAM111A LOX PLAT FANCD2 TPRKB IQGAP1 ODC1 PLOD1 TP53INP1 IGF2BP3 PLK1 HOXA10 MAGED4 ICAM1 RAD51AP1 TRAF3IP2 GART DBF4 RPL5 NABP1 PLXNB2 MCM10 BRCA2 SAMSN1 TCEAL9 SKA1 SH2D4A TRIM21 P3H2 CPNE3

Column: 12935_2021_2279_MOESM4_ESM.xlsx-Table_S17-Unnamed_9
Genes (161): HMGN2 BLM TTK CDC25A S100A6 H2AX CENPQ DDX39A ZMYM1 CNN3 MCM6 RBBP8 AR ARAP3 ACTL6A WDHD1 POLD3 NCAPG ARHGAP11A HOXC9 HOXC6 KNL1 MDM2 LMNB1 SNRPF FBL MAD2L1 CDCA7 HOXD13 CELSR1 ODC1 SMC2 PTTG1 KIF23 NAMPT KPNA2 TCF7 ANP32B RPL13 MKI67 KIF2C SAP30 ATF5 CDC20 HOXA5 FOXM1 DBF4 TRIP13 PRMT2IP PARPBP EIF5B ITGA3 TAF12 TP73 RSU1 NCAPG2 CDK1 H2AC19 RACGAP1 PDLIM5 DNMT3B CSRP2 ZNF92 ASPM ANXA5 HEY1 MCM7 TXNIP POLR2J FANCE POLD1 PRIM1 ITGA4 SNRPE MYL6 SPC24 MCM3 TPX2 EZH2 GINS1 HELLS OSMR DEK CENPE UHRF1 CEBPB HDAC1 PAICS MAPRE1 MIS18A RBL1 BORA DIAPH3 H3C10 HMBS MCM4 HOXB6 NUP37 ELF4 RBMX AURKA KIF20A RFC3 GINS2 MCM5 KIF4A CCDC80 TMPO LBR CEP135 WDR76 RECQL TK1 TYMS DESI2 PBK RRM1 CBX2 UBE2C GTSE1 C2 HMG20B ESPL1 NDC80 HJURP BRCA1 RCC1 IFI16 PCLAF CCNB1 MELK CALU TUBA1A H2BC11 CDC45 ESCO2 PLK1 HOXA10 CDCA8 EBF3 UBE2T CCNA2 MAP7D3 TOP2A CDK2 E2F2 NCAPH AURKB SH2D2A NEK2 BRIP1 PCNA POLE ITGB1 SMC4 PRAME FN1 HOXB7 HMGB2 WEE1 KIFC1

Column: 12935_2021_2279_MOESM4_ESM.xlsx-Table_S17-Unnamed_10
Genes (169): PLK1 MDM2 BRCA2 CASZ1 PARP14 FANCI KIFC1 CENPE S100A6 ETV4 BLM PSME2 NUP107 BARD1 IGF2BP3 AURKB DIAPH3 PCNA PTTG1 DCAF12 CENPU LBR HJURP SMC4 NPM1 NUP37 DDIT3 RPS8 NCAPG2 TMPO KIF20A CLSPN MCM3 ARHGAP11A ORC1 RBP1 CDC25A H2BC11 DLGAP5 UBE2C ANXA5 ITGA4 KRT7 ZWINT SPC25 TFDP1 FCHO2 CCNA2 HAL CDCA2 MNX1 H1-2 FOXM1 DHFR NMD3 MCM2 C3 DDX39A BRCA1 SALL4 DEPDC1 SBNO2 REST ATAD2 HOXA9 ESPL1 H4C9 CBX3 POLD2 HELLS MCM10 FAP MCM4 NDC80 UBE2S RFC4 CTNNAL1 KIF2C TRAIP HSPA5 RAD51AP1 NAMPT SINHCAF ESCO2 RBBP8 EEF1A1 PSPH TPX2 NCAPH SMC2 RAD54L E2F2 HAT1 PBK TYMS PON2 CDK2 TTC38 MSX1 TWIST1 AURKA TRIB3 TK1 SKA2 MYO1B RECQL4 CENPM ASPM PUM3 ECT2 H3C12 CDCA4 DBF4 HOXC6 RFC3 FN1 CDT1 BRIP1 HDAC1 CDCA8 TXNIP DTL EBF1 MCM7 SYNE2 MELK HMG20B EZH2 H4C3 CCNB1 CDK1 CCDC80 EYA2 HMGB2 CHAF1A PSMC3IP NR5A2 NCAPG POLD1 RACGAP1 PAICS TP53 CDK4 NEIL3 MKI67 TTK HEY1 TOP2A SIX1 UBE2T TXNDC17 BCAT1 PDE3A SAP30 KIF23 KNTC1 SLC10A4 NAT1 HOXD13 MTHFD2 RPA3 KIF4A HOXA10 CAPG PSMA2 PITX1 E2F8 HOXB9 NUF2

Column: 12935_2021_2279_MOESM4_ESM.xlsx-Table_S17-Unnamed_11
Genes (169): SAMHD1 DYNC2I2 LBR POLE2 KIFC1 CBX3 ASPM NPM1 LMNB1 TYMS SAP30 CDT1 ZNF701 TUBA1A CCT6A EBF3 PHLDA2 P4HA1 CCNA2 CENPQ IGF2BP3 HOXD13 HMGN2 PSMC3IP MELK H3C10 HELLS PSMA2 DHFR CDCA8 PCNA NCAPH CDCA5 MAD2L1 KIF4A MTFR2 EXO1 NR5A2 SPC25 BRIP1 ETV4 PRC1 CCNB1 SIX5 UBE2C SKP2 RBP1 MCM4 AURKB CHEK2 NKIRAS2 PLOD2 KIF23 CHAF1A UBE2T HJURP TFAP2A NDC80 CPNE3 TOP2A HOXB6 PML CDC45 EBF1 MOV10 POLQ DCAF12 KIF2C RBBP8 PITX1 MTHFD2 TRIP13 TFDP1 KPNA2 FAP HOXB7 HMG20B HOXC10 CLIC1 SMC4 CDK1 POLA1 DEPDC1 HDAC1 CBX2 RPA3 H2BC11 CDC6 MCM7 HMGB2 TXNDC17 MCM6 RAD54B RBL1 MKI67 CDK4 TIPIN HK2 FANCI DLGAP5 REST CDC25A C2 CDC20 PALMD CDCA4 RCC1 HOXA5 NAT1 GCH1 CENPL MAPKAPK3 AURKA HAT1 BRCA1 FN1 FOXM1 CDCA2 OSMR GINS1 RRM1 PBK PAICS PHC2 KIF20A H4C15 ORC1 RCC2 CHEK1 NUP107 BLM ECT2 EIF3E CENPM PCLAF TPX2 KIF11 MYB NCAPG NUF2 SIX1 GTSE1 BARD1 MYC DDX11 CDC25C GINS2 HOXD9 TTC38 PRDM1 HEY1 UHRF1 DDX39A ATAD5 H2AX CENPU HROB RFC4 RACK1 PDLIM5 RACGAP1 CENPE HOXA10 CENPH SHMT1 PTTG1 TK1 MCM2 RFC3

Column: 12935_2021_2279_MOESM4_ESM.xlsx-Table_S17-Unnamed_12
Genes (179): PDLIM5 CBLB RUNX1 CAPG DTX2 RFC4 SINHCAF STAG1 UBE2C NEIL3 TTK GINS2 HELLS RAD54B NKX2-5 RPS27A ORC1 NIBAN1 OSMR DCLRE1B H3C10 TRIP13 ILF2 EZH2 CDK1 MYL6 WT1 CYFIP1 CENPE IGF2BP2 TCF3 AGTR1 AR DHFR H4C3 MAPKAPK3 BRIP1 HOXB9 PTTG1 MCM2 MIS18A MAD2L2 RPL10A SKP2 ESCO2 GART CDC6 FOXM1 GINS3 MAD2L1 TMED9 TYMS SGO2 MCM4 YBX1 CDCA5 SPC25 SIM1 POLR2G KRT7 CDC45 CDCA8 HOXC6 PBK EOMES HOXA10 NUF2 TOP2A PSME2 MELK TXNIP MKI67 H2AX CCNB1 S100A6 WDHD1 KIF23 HOXD11 CENPM CDC25C CDC25A LMNB1 ATAD2 PKN3 POU3F2 GTSE1 BRCA1 CDK4 SOX4 PAX3 RBM47 PCLAF SPC24 BMP2K HSPB1 VPS25 NEK2 ZWINT GATAD2A RPL18A DLGAP5 PYGL SKA3 MYC H4C14 KIF20B TRAIP KIF4A WTAP ECT2 CHEK1 PRC1 NUP107 CCNA2 C2 HJURP RPA3 UHRF1 TWIST1 PRIM1 RFC2 MTFR2 PFN1 HOXD13 HDAC1 ASPM RRM1 SMC2 GLI2 CDK2 BARD1 TP53 PCNA H2BC11 ACTL6A TXNRD3 SYNE2 TMOD3 H2AC20 MYBL2 MCM3 MCM7 CDC20 FAM111B DEK SBNO2 SNRPD2 IGF2BP3 AURKA RPS2 CCT6A ETS1 CCDC80 UBE2S SMC4 TWF1 E2F8 FN1 HOXA5 ESPL1 AURKB KNL1 DTL CLIC1 NDC80 DAB2 POLQ NCAPG2 TK1 TUBA1A NCAPG CENPQ CLIC4 GINS1 DYNC2I2 ATF5 DMBX1 RFWD3 PLK1

Column: 12935_2021_2279_MOESM4_ESM.xlsx-Table_S17-Unnamed_13
Genes (181): DCLRE1B ANP32B OXTR UHRF1 GATAD2A SKA3 H3-3A SIX1 CLIC1 HOXA10 RPSA TXNIP KIF23 NKX2-5 CENPW YBX1 CCNB1 MAD2L1 POLH SKP2 RPL10A CDK2 AURKA SKA2 ASPM RFC2 STAT3 NDC80 TIPIN RUVBL1 PCNA MCM2 SPG21 DEPDC1 IGF2BP3 CDCA5 GINS1 MCM7 UBE2S POLQ BARD1 SP100 E2F7 KIF2C CHEK1 NEK2 FAM111A NCAPH WDHD1 FOXD3 KIF20A POLE2 FKBP9 ERCC6L TGIF2 MYB BORA FOXM1 CLIC4 MELK STK17B PAICS TPX2 POLA1 C2 DUSP1 CDCA2 RIPK1 CDC20 CDCA7 DEK TWIST1 POLE DLGAP5 PRAME SOX4 PNP CCNA2 MCM5 PRC1 CASP6 RTKN2 GADD45A H3C12 SPC25 SGO2 PTTG1 MSX1 MCM10 PSTPIP2 SMARCC1 MAGED4B TCEAL9 TRAIP HOXA9 TP73 MCM6 TK1 EBF3 PRIM1 GTSE1 IFI16 H2BC11 FOXD2 CENPM TAGLN2 MAPK7 RUNX1 TCF7L1 SMC4 KPNA2 MCM3 BLM KIF20B EZH2 PHC2 MKI67 HNRNPA1 HMGB2 CDC45 FLT4 GART CDC25C POLD1 GCH1 CENPE RBM47 ZWINT H2AC20 RBL1 MAPRE1 TFDP1 NCAPG2 MYBL2 CENPU H1-2 RAD51B PBK RACGAP1 CEBPD PLK1 CAPZA1 WT1 CTNND1 SAP30 RAD51AP1 FANCI NUP205 BARX1 LAMB1 HMGN2 SIX4 GINS3 PML ATAD2 FN1 CDCA8 PFN1 TOP2A ELF4 RAD54L LMNB1 HOXB6 IGF2BP2 PSME2 KIF4A CDK1 CCDC80 MCM4 CYFIP1 ADH5 HOXA5 NEK6 VPS25 AURKB ESPL1 SIX5 DTL ITGA3 NCAPG DMBX1

Column: 12935_2021_2279_MOESM4_ESM.xlsx-Table_S17-Unnamed_14
Genes (185): SEM1 SGO2 FAP NPM1 FKBP5 SIX1 PARPBP RFC4 DAB2 PITX1 ILF2 NUF2 CDK1 DMBX1 TAGLN2 ESPL1 UHRF1 HAT1 SKP2 CEBPB SKA3 SMC4 POLQ POLR2G KPNA2 ADH5 C2 MCM6 CDK2 BARD1 SIM1 HJURP GATAD2A RBBP8 PML GATA4 UBE2C SIX5 H3-3A TXNIP STAG1 KIF23 PLK1 E2F7 MAPRE1 DNMT3B NCAPH NEK2 RPS5 KRT7 WDHD1 POLD1 ATAD2 PCNA HELLS EZH2 RFC3 DTL KIF4A HOXC6 DEPDC1 CDC45 WEE1 DDX39A ODC1 LMNB1 FOXM1 EBF1 SMARCC1 MCM2 AR CHAF1A RCC2 TMPO POLA1 ESCO2 STK33 SHCBP1 CENPM KIF20A ZMYM1 OSR2 TK1 MCM3 DONSON ITGB3BP ELF4 RPS3 CDC20 HOXB6 KIF11 NCAPG IKBKB CENPW UBE2S H2BC11 BRCA1 ASCC3 CCNB1 ZWINT ITGA4 CALU AURKA GLI2 PNP BORA SOX13 PSMC3IP STAT3 FLT4 CCNA2 FANCD2 MIS18A C3 BARX1 TYMS SPC25 RBL1 TPX2 KIF20B CCDC80 GART RACGAP1 MCM5 PCLAF DLGAP5 TTK FOXD2 CLIC4 GSTP1 SAMHD1 ASPM NUP107 PRC1 MCM7 H4C11 NDC80 SOX4 PRIM1 CASP2 TIPIN TOP2A RAD54L AURKB POLE MCM10 PBK KNL1 ITGB1 DBF4 RUVBL1 MYO1B CDCA8 MCM4 MYB CDC25A HOXA5 MELK H2AC20 CDK4 CASP6 CLSPN CIP2A YBX1 GTSE1 ZIC1 CENPE H3C12 CENPQ MME H2AX HOXD10 HOXA9 SAP30 PTTG1 ANXA5 PAICS PFN1 LBR CYYR1 PRDX1 CDCA2 RECQL KIFC1 SYNE2

Column: 12935_2021_2279_MOESM4_ESM.xlsx-Table_S17-Unnamed_15
Genes (175): HOXC10 RPA3 ZIC1 MCM10 MKI67 ITGA4 POLE2 FANCI PSMA2 FOXD2 SGO2 POLD1 CDC20 FN1 SIX4 TCEAL9 MAPKAPK3 NUP107 CENPE TBX1 KIF2C PBK MYC GATAD2A RACGAP1 TUBA1A SAMHD1 AURKB ITGB1 NUP37 HOXC11 MELK MCM4 EXO1 TRIP13 H3C12 YBX1 FOXM1 TPX2 CDK4 PHC2 KIF20B FBXO32 CEBPB TFDP1 HOXB6 NKX2-5 ARHGAP11A RFC2 CENPM CENPQ MCM3 NUP205 RFC4 H2BC11 RMI1 CAPG HELLS CDCA8 SP100 SMC4 UNG NDC80 H2BC12 H1-2 KIF4A TAGLN2 MCM2 ESPL1 PTTG1 RBP1 PCNA SINHCAF DLGAP5 CDK2 ITGB3BP H2AC20 ZNF345 MCM7 RBMX MTHFD2 TYMS RFC3 TCF7L1 WT1 UBE2E1 ECT2 ADSL BRIP1 GSTP1 LMNB1 EZH2 CDCA5 NCAPH RAD51AP1 TP53 BRCA2 TMPO CLSPN H4C11 H1-5 NUF2 CDC25A BTG3 AURKA CCDC80 GATA4 ESCO2 CENPU HMGB2 GINS2 ERCC6L KIF18B KIF23 RBL1 TEAD1 SEM1 ASPM RPS2 SKA2 SNX5 AMMECR1 HMGN2 FAP UHRF1 TIMELESS TOP2A DIAPH3 TTI2 CCNA2 PCLAF CDC45 KIF11 GTSE1 KIF20A MAPK7 PSMC3IP IKZF1 CENPL TWIST1 HJURP BCAT1 PAICS LBR BARX1 PARPBP PML BRCA1 OSMR OSR2 PRIM2 MAGED4B RPL13A PFN1 NCAPG HOXA5 NEK2 HSPE1 IRF1 RBPMS CCNB1 DTL EIF4A3 S100A6 CASP2 HOXD11 TK1 CDK1 CALU MDM2 E2F7 CDCA2 BORA TXNIP PRC1

Column: 12935_2021_2279_MOESM4_ESM.xlsx-Table_S17-Unnamed_16
Genes (185): GATA4 RAD51AP1 CDC6 SNX5 PRAME HOXC11 ORC6 TPX2 BCAT1 CCDC80 TYMS BRIP1 TEAD1 BORA CDCA7 H2BC11 MKI67 CDCA5 NUF2 SUV39H2 DEPDC1 GINS4 RPLP0 HOXB9 NUP107 STK38 HEY1 PCNA GTSE1 DBF4 IRF1 MCM3 GINS1 NME1 KIF20A SIM1 PLOD2 SH3PXD2B CENPL BLM ATAD2 CENPE UBE2C CDC25C CENPW CSRP2 HOXA9 ORC1 RBPMS TP53 WEE1 FOXM1 CDK2 HOXC10 RPL7A ITGAV CELSR1 MCM10 ASPM STAG1 DLGAP5 GINS2 NUP205 S1PR4 SGO2 MCM6 AURKA UBB IKZF1 KIF20B UNG RPS27A H3C7 FOXD2 MAPKAPK3 FANCI TCF7L1 HAT1 CDK1 H1-2 KIF11 KIF2C PRC1 NCAPG SMC4 HOXD9 DMBX1 SKA1 KIF4A H4C3 SMC2 PAICS RPL13A UBE2T POLE2 PTTG1 H2BC12 BARD1 TFEC H3C12 ECT2 POLE NUP37 CCNA2 LMNB1 KNL1 FN1 CHEK1 HJURP CLSPN NPM1 ASB9 GINS3 CDCA7L PRIM2 DHFR TOP2A BRCA2 EZH2 HMGB2 ETS1 SHCBP1 TRIP13 S100A6 CDCA8 LAMB1 CBX3 H4C11 FKBP5 CHEK2 BRCA1 CDCA2 CDC20 CEBPD FOXD3 AURKB RPS6 HAUS1 CDK4 H2AC20 ITGB3BP H2AX MSX1 HOXC9 RFWD3 MYO1B BTG3 CENPU MCM2 PBK H4C15 RFC4 HOXD13 YBX1 DTL MAD2L1 ZWINT POLD1 MOV10 SPC24 PCLAF H2BC9 PLK1 KIFC1 CYYR1 MCM7 ILF2 SPC25 MELK NEK2 RMI1 IKBKB RPL23 CCNB1 NDC80 RBP1 PRIM1 TK1 UBE2E1 HDAC1 HELLS RACK1 RPL14 RACGAP1 E2F8

Column: 12935_2021_2279_MOESM4_ESM.xlsx-Table_S17-Unnamed_17
Genes (184): KIF11 CDC25A ESCO2 ZNF724 FANCI BCAT1 BARX1 PCNA NIBAN1 ARHGAP11A SPC25 H4C3 ASPM POU3F2 ESPL1 RFC4 H4C11 CENPE DESI2 CDC6 LMNB1 MCM3 CDC25C PAICS HOXB7 PSME2 RPS27A HDAC1 HOXC11 TMPO MKI67 GINS2 H3C12 CEBPB CDC45 TAGLN2 E2F8 CENPL TIMELESS PARP14 TOP2A MELK CYYR1 MCM5 KIF23 ZWINT LBR NEK2 CDK4 FAP HMGB2 PRIM1 HOXC9 RBMX HELLS GINS1 ACTL6A NFIL3 ECT2 TGIF2 KNL1 HOXB9 DLGAP5 EIF5B H2AC20 CCNA2 RAD51AP1 AGTR1 CDCA5 TRAIP ZMYM1 TFDP1 RPA3 SPC24 HJURP C3 CDC20 STAG1 PCLAF PPIH CENPW MCM4 MCM2 HOXA5 HOXD13 GATA4 DTL SGO2 IGF2BP3 NUF2 CCDC80 INTS12 H2BC12 GTSE1 UBE2T H1-2 CPSF3 WEE1 ZIC1 SEM1 CDCA8 ITGA4 MYB FOXD3 RUNX1 KIF2C FKBP5 HOXA10 HOXD9 SH3PXD2B MTHFD2 CHEK1 SMC4 CCNB1 CENPH RCC2 SKP2 KIF20A MAD2L2 H4C14 MORC4 UBE2C RFC3 PLK1 ASB9 CDK1 H2AX CENPU UXT H4C15 TCF7 MCM7 NR5A2 POLE CDCA7L UBE2S LAMB1 TK1 NUP37 MOV10 PBK KIF4A DPH6 NKX2-5 S100A6 STAT5A CHAF1A RACGAP1 PLOD2 TPX2 H3-3A ZC3HAV1 RPL23 AURKA SHCBP1 TYMS FOXM1 CDK2 HMBS BRCA2 MCM6 PSMC3IP MYO1B H2BC11 UNG AURKB COTL1 EZH2 TXNIP UHRF1 ELK3 NME1 MAD2L1 GART SMC2 CELSR1 NDC80 MYC YBX1 NUP107 AR SOX4 TCEAL9 RPLP0

Column: 12935_2021_2279_MOESM4_ESM.xlsx-Table_S17-Unnamed_18
Genes (189): FAP MELK HOXD13 FANCI IRF1 CDK2 S100A6 RBBP8 ITGB1 ARAP3 STAG1 RCC1 H4C11 NDC80 TYMS HOXA9 CCNA2 PRIM1 MCM2 CLIC1 NUP37 ODC1 CBX3 POLQ H2AX MSX1 NEK2 MCM6 TGIF2 UBB BRCA1 TRIP13 EZH2 DLGAP5 RPA3 TPX2 H2BC12 SPC24 KIF4A ECT2 KIF11 RFC3 TTK ZC3HAV1 BARD1 GTSE1 AGTR1 E2F8 CAPZA1 NCAPH EOMES HDAC1 SINHCAF KIFC1 GINS4 FANCD2 NCAPG2 STK17A CDC25C E2F7 HOXC10 H4C3 RFC2 MAD2L2 CENPL HOXC9 CDCA7L AURKA ASPM H3-3A MORC4 EBF1 CEBPB LBR LGMN CDCA7 POU3F2 AMMECR1 ZWINT TK1 SMC4 MYBL2 CTNNAL1 PRMT2IP AR ORC1 CENPM HOXA5 STK17B SMAD5 BCAT1 HOXB9 KCNJ8 EEF1A1 KIF18B CDC6 RUVBL1 SEM1 FAM111A HELLS RFWD3 SOX13 PTTG1 PARPBP MYB PCLAF PPIL3 PDLIM5 MCM7 CDK4 PBK PCNA DEPDC1 KIF2C DBF4 ETS1 ETV6 PRC1 KPNA2 MDM2 ILF2 PLK1 KIF23 TRAIP KNL1 MME SOX4 CDK1 CCT6A ARHGAP11A H4C14 H2BC11 YBX1 DHFR MCM3 CDCA8 KRT18 MAD2L1 CCNB1 ESPL1 SMARCC1 SKP2 RBP1 RAD51AP1 CENPU HASPIN DESI2 MAPRE1 MTHFD2 POLR2G TBX1 NEIL3 H3C12 CDC25A TP53 POLE CASP2 TXNIP TMPO RACGAP1 H4C15 CDC20 AURKB CHEK1 FOXD3 H2AC19 LMNB1 UBE2C POLE2 GINS3 PAICS CDCA5 CAPG CCDC80 TOP2A H3C7 ITGA4 KIF20A HOXA10 MKI67 FOXM1 DSCC1 CDC45 CEBPD GATA4 RFC4 CENPH CENPE WDHD1

Column: 12935_2021_2279_MOESM4_ESM.xlsx-Table_S17-Unnamed_19
Genes (190): CELSR1 TMPO RPS27A PHLDA2 HMGB2 CENPM DONSON CENPQ AR TRIM24 NEIL3 PTTG1 PLXNB2 CDC25C RAD54B ARAP3 KNTC1 ARHGAP11A RPA3 BRCA1 RFC3 ESCO2 H3C8 TMED5 AURKB AURKA SMC2 SMARCC1 NCAPH TRAIP CAPN5 CBX2 MCM2 IGF2BP3 KIF4A CCNB1 FAM114A1 GART CCNA2 TIPIN RBL1 ECT2 PAX3 H3C12 POLE2 NCAPG H4C3 MELK H2AC19 KIF11 HOXC9 TXNDC17 CASP2 H2AX DEPDC1 KNL1 PRDM1 DBF4 GATA4 NIBAN1 FBL E2F7 RECQL4 WDR76 MME TXNRD3 SIX1 KPNA2 RFC4 PSMC3IP HOXD9 EIF5A DAB2 POLD3 DHFR NEK2 TMED9 ZNF92 HSPE1 ASPM BRCA2 PCNA CDCA7 PRAME KIF20B KRT80 CDK2 GINS3 CDK1 ESPL1 ETV4 H4C14 SAP30 SGO2 SMC4 NUF2 HOXA5 GINS1 SPC25 IRF1 EEF1A1 CDC20 PYGL SEM1 E2F2 EXO1 FOXM1 CEBPD KIFC1 PPIA TP53 ORC1 CDC6 POLA1 ZIC1 CDC45 FN1 RNASEH2A MKI67 LAMC1 WDHD1 TTK ZWINT CENPU SKP2 ORC6 SPC24 RPS15A H2AC20 PBK PRC1 CENPE PLK1 MCM5 TRIP13 HOXC10 H3C7 CHEK1 MYBL2 GTSE1 TPX2 H4C15 CENPL MYB ELF1 RAD51AP1 H2BC12 PLOD2 LMNB1 FANCI UBE2S TUBA1A DDX39A MCM6 CREB3L2 DLGAP5 H2BC9 TIMELESS DTL UBE2T EZH2 MTFR2 PCLAF POLD1 HOXB6 SHMT1 CDCA8 DSCC1 NDC80 HOXC11 NUP205 TOP2A CEBPB KIF20A STAG1 RFX2 E2F8 ETS1 NPM1 DNMT3B MAD2L1 ZBTB20 TTC38 EBF1 NEK6 RCC2 HOXA9 H4C11 SOX4 MCM3
